Gene lists read by software from the paper's tables and supplementary files (Rummagene). Names were converted to human gene symbols, whatever the organism studied; row order is not kept.

Genes (12): ZBTB16, TDRD9, PHC2, SIN3B, PHC1, BAHCC1, HIF3A, PADI4, BAZ2B, APOBEC3A, TET1, BRPF1
Column: DataSheet1.docx-0-Gene_name
Caption: Click here for additional data file

Genes (10): PRMT1, NPM1, DNMT3A, CBX7, RUVBL2, PRMT5, MECOM, KAT2A, NCOA3, SMYD5
Column: DataSheet1.docx-1-Gene_name
Caption: Click here for additional data file

Genes (948): CDR2L, NOG, SHISA2, CA8, PTGS2, ANKRD22, LACC1, CTSB, FCGR3B, FLRT2, ZC3H12C, PIK3R5, SHOX2, LILRA6, NT5DC2, SLC31A1, SGSH, NLRP12, LRRC8A, SLC37A2, HTRA3, WT1, HSD11B1, CDKN1A, CLC, SLC26A6, ZNF792, SERPINB2, LTF, CPA3, FAM20C, EPHB3, RIPOR3, CD37, TUBB4A, MMP19, BRPF3, TREML4, IER5L, ARHGEF17, CDH24, PID1, SNX9, OLFM4, RNASE3, RASGEF1B, PTPRF, DSE, NAMPT, ORM1, ZCCHC2, S100A11, NREP, TNFSF10, FMNL2, LIMS1, PRKACB, LGALS9C, FOXF1, TAS2R4, IL10, ACAA2, SLC2A3, TDRD9, GIMAP1, TBXAS1, IFI30, GPR162, SIGLEC12, PDE1B, TSKU, XKR8, FGR, SEMA3F, SULF2, HLA-A, KCTD12, MROH6, YAP1, PLD2, CRYL1, HK3, CYP19A1, STEAP3, IRAK1BP1, GPRIN3, KCNH2, CCRL2, STEAP4, NUDT7, IDS, S100A10, RHOH, TIMP2, SEMA3C, MARCHF2, FLT1, DPF3, LY96, CTSL, HMOX1, SLC6A12, SLCO4C1, ZNRF1, FARP1, MPZL1, CSTB, GRINA, STOX2, INPP1, UAP1L1, SLAMF7, SMPDL3A, GASK1B, CCL3L3, TCP11L2, FCGR3A, CYP26B1, CEBPB, SLC26A11, ZC4H2, RUBCNL, HSH2D, HPGD, CYTIP, NKD1, IL33R, SERPINB6, MTUS1, PPP1R3D, COL24A1, AOC1, TMEM37, ZNF281, GLIS3, C19orf38, RHOU, JUP, ACVR1, BCL11A, MYO7A, PCDH17, CPVL, GLCCI1, SIGLEC9, TNFRSF14, CHST12, SOAT1, OVCH1, PI4K2A, KLF4, CX3CR1, SPP1, CCND1, ALOX5AP, MRAS, STS, RAPGEF2, ZFYVE16, LPAR1, EPB41L1, RILP, NUPR1, SASH1, AEBP1, ACY3, HK1, CCR1, SLPI, ABHD6, MYO9B, FBXL5, C3, SOCS3, SGK1, GJA3, TLR8, OGFRL1, MMP14, VPS37B, LFNG, FCER1G, DSG2, HMGN5, VWF, LILRA5, GIMAP5, CTTN, BEST1, GPR84, ELL2, LCP2, ETS1, ZBTB16, TYROBP, SH3PXD2B, CFP, RAB8B, FBP1, DENND6B, EMP1, PDE6A, SNX33, CD9, MAMLD1, RGPD2, RALGDS, CXCL2, WSB2, BHLHE40, ZBTB38, IHO1, APOBEC3A, CD86, PDGFA, PTPRE, SPOCK1, MME, PVALB, OR13A1, PFKFB4, CLEC7A, FLOT1, JPH1, LHFPL2, SPON2, LGR4, GJB2, DGKK, BNC2, CLEC4E, ADCY1, NDRG2, RIN1, CHCHD10, OPLAH, MERTK, MAML2, SLC12A1, ANKRD9, DAGLA, DAW1, ABLIM1, TNFRSF12A, RGCC, NINJ1, MEGF9, NFIA, CYP1B1, GCNT1, NCF1, PLIN2, IRAK2, GDF15, KIAA0040, CTSD, MEGF6, SIPA1L2, SIN3B, TLE3, CNTNAP3, LIF, KCNIP2, PMP22, SDC2, LMTK2, DUSP1, LAMB3, NIBAN2, PRR5L, WWC2, TLCD4, PEX5L, TTC39A, DEPDC7, SLC30A4, ITM2B, CXCL6, DNAJB5, CLCF1, PLXNB1, MZB1, ACVRL1, G0S2, TENT5C, SYTL3, CR1, ABCA2, BTG1, DPYD, SLC25A51, TET1, KIAA0513, PRUNE2, UCN2, ZNF438, RAPH1, ZSCAN31, PLPP3, RND3, CD52, ABHD8, SEMA4B, ATOH8, CCL4, PHGDH, HPD, DEPTOR, CCNA1, MREG, VSIG4, COL10A1, MGAM, ADORA2B, RETREG1, ZMYND15, STMN3, MARCKS, HIF1A, ID2, SPNS3, ZNF793, NRIP1, ABCC3, CRIM1, PDGFRL, JAML, DNAJB2, BEND6, ABCA13, ARG1, CHI3L2, CYP27A1, CRAT, SLC16A6, PHLDA1, SEPTIN3, C5orf58, SVIL, BACH2, TOGARAM2, ACOT9, CYP24A1, ADA2, ARHGAP24, NFKBID, DDIT4L, FPR2, SERPINE2, CSF1, TRIM35, NRP2, HIPK2, PFKFB2, CRISPLD2, ADGRG3, NEFH, NID1, STX11, TMC6, COLEC12, ASAH1, TAS2R3, SDK2, DNASE2, GNG11, HNMT, ZNF391, PLXDC2, S100A12, EVA1B, SLC16A10, PLCH1, FHL1, FFAR2, MAPK7, CARD19, ADGRE3, RUSC2, NR4A3, LPAR5, INTU, CD36, GM2A, TRPS1, MLC1, ADCY4, KICS2, PTPRJ, COXFA4L3, USP2, SERPINB9, SLC47A1, BANK1, PRKCH, CCL22, EGR3, NOD2, RGL3, NCF2, TBC1D30, C5AR2, CLEC6A, GATA2, ZDHHC11B, PRG3, SQSTM1, PITX1, DUSP16, CAVIN1, APBB2, FCER2, RORA, RENBP, PPFIBP2, MAFF, PPARG, TM6SF1, ABI3, SERPINA1, ITGAM, ACSL1, ATP2B1, SDCBP, SPOCD1, NRCAM, RNF149, DAB2, NFKBIA, CYP4F3, SYT11, RFPL2, COL17A1, KYNU, KIRREL3, ACVR1B, TNFRSF21, MITF, BCL2A1, NFKBIZ, MAPK13, ZFP36, TSPAN18, RUNX2, MFSD6, KLF11, SHANK1, ITPRIPL2, STARD13, B3GNT7, SEMA6B, GK, LTBP3, PNOC, MS4A7, ABCB10, IL4R, ITM2A, SH3RF3, ENTPD7, ACSM1, DUSP4, CRYBG3, HLA-DRA, MAFB, TENT5A, ABCD2, BHLHE41, STARD9, LILRB2, ANXA2, CLEC5A, SHB, C9orf72, SNN, PILRA, SDC4, CUEDC1, MX2, RNF125, EPAS1, BAG3, ALS2, PLAAT3, CYTH4, FBXO32, SPHK1, PRSS57, SERTAD1, IER3, TESPA1, SOX13, TREM1, SLC8A1, ZFP36L1, CITED4, SCUBE1, DEFA4, FXYD6, LGALS9, TTYH3, MAP3K15, CXCL16, BMP6, FNIP2, UPP1, ADAM19, DYSF, LPGAT1, AIG1, ZNF74, FMN1, RBM47, TNFRSF11A, KCTD7, BAIAP2L1, DPP4, CD163, TBC1D10A, LILRB4, GAS2L3, IL1B, PRG2, MGAT3, RNF152, KL, LIPM, F5, AUTS2, PTGS1, RARG, LRP12, GNA15, MEIS3, ITGA9, KCNK13, KSR1, HP, HRH4, IQSEC1, PLAUR, MAP2K6, ITGB8, GPR135, MELTF, CXCL5, NEU4, NFAM1, ATOSB, TKTL1, CREM, GAA, CHST7, PLEKHG2, SPATC1L, CRTAM, THBS2, CEACAM4, RCN3, CADM1, PLXNC1, CAMK1G, KCNN2, FTH1, TMEM158, ADAM28, RIN2, S100A8, GLIPR2, PDE4DIP, CDH26, ABCB4, BTG2, SH3BP5, TNFSF8, CCDC9B, VCAN, FLT3, P2RY13, ADAMDEC1, CTSZ, GNB5, FCGR2B, HIF3A, CEMIP2, SV2A, MGAT4A, PHC1, TSPAN14, EPDR1, SLC11A1, BRI3, ORM2, RNF122, UNC5B, COL27A1, CLIP4, GEM, TMEM132A, SPARC, NR4A1, CCDC149, NPL, IGLL1, TFEB, CD74, MCEMP1, SAT1, FPR1, DAPK1, CCL3, CDA, APOE, PLPP1, IFITM10, OLIG1, THEMIS2, LRRC25, VWA5A, ABHD2, GADD45B, APBB3, KCTD17, FAM110B, FCN1, ALDH1A2, SLC12A6, ALOX5, ZC3H12D, WIPI1, IFRD1, CKAP4, CHRNA6, ZFP92, NUDT4, CPM, PLCXD2, COL7A1, SLC6A8, NCKAP1, ADAMTSL4, RAB7B, ATP6V0D2, GABARAPL1, NT5E, TANC2, LILRA2, GPR85, SYNGR1, PCSK6, CERKL, OSM, CYBB, NRP1, GRK5, TP53TG5, TMEM273, C3orf52, PPP1R16B, UBASH3B, SLC15A3, CHI3L1, HDGFL3, ENO2, GPNMB, OSCAR, TBC1D9, STING1, THBD, ITGA4, CAMP, CCL2, SDC3, S100A6, TSPAN3, PHC2, ZCCHC24, RASGRP3, CATSPER1, DRAM1, ZBTB42, FCAR, ADAMTS10, SEMA4C, GXYLT2, SLC7A2, ARHGEF12, JUNB, CD1D, PDZD7, RHEX, UBXN11, NAB2, SLCO4A1, LYZ, RGS16, CYTH1, CA2, MYCL, FGD3, APBB1, ARHGAP18, ADAM23, ITGB2, SERPINB1, ACOX2, LGALS9B, RHOBTB1, NLRC4, FCGRT, UPB1, CD274, FZD4, IKZF2, NCOA4, VNN2, ITM2C, ME1, SLC67A1, BST1, THBS1, RAB42, SERINC2, LPAR4, CD38, RSPO2, SLC45A4, LTB, GPAT3, CIITA, GLRX, PPARGC1B, FAM89A, PSAP, SMAD6, FAM117A, FTL, SH3BGRL3, GIPR, DOCK4, ID3, PNPLA1, EFL1, CCL20, LRRC27, IFNGR1, ST14, CFLAR, MCAM, PAPSS2, NDST3, SPATA13, RAB11FIP4, SLC41A2, KIF13A, PLK3, SPRY1, ZNF697, CASP6, SERPINE1, IRS1, GPR34, MCL1, CD320, SLC49A4, BAHCC1, CCL4L2, CLEC4D, ZFPM1, MMP8, HRH1, AQP9, TRAF3IP3, PAPLN, NTNG2, SGMS2, LITAF, FMOD, EGR1, TSPAN32, SLC43A2, IFNLR1, FN1, SLC44A2, CD300C, HDAC9, MNMIP1, LONRF3, TNFAIP2, LMTK1, MEX3B, F13A1, LILRB1, SLC7A7, AKR1C3, IGF2R, WNK2, COL16A1, IL18R1, SRGAP1, SLC24A4, PLEKHO2, TNC, C5AR1, GJB6, FIG4, QPCT, TERT, RAB20, CYP1A1, MYC, TMEM71, SLAMF6, IL1A, CNR1, FGF9, CXCL8, MAP1A, RALGPS1, PRKAG2, SLCO5A1, PHETA1, CRACDL, STARD8, HPSE, CLEC4A, ITGAX, WHRN, CPXM1, CCR3, RAI14, SNX21, FRMD3, CAPN3, SEL1L3, HAVCR2, BMPR2, TDRD6, PHACTR2, IL1R2, PTPRS, CACNB1, TNFSF15, IL1R1, ITPRIP, CYP2S1, RHOQ, CCL7, ADGRG5, VNN1, CPQ, LRP10, SLC5A4, GNS, DKK2, CCR5, AP1S2, TP53INP2, ADGRB1, SP140, FUCA1, CNKSR3, TIMP1, CDK15, ST6GALNAC6, BCL6, ABTB3, LAMC1, SIGIRR, PLCB4, CSRNP1, RET, LRRTM3, KLHDC8B, ACSM3, SPACA6, LILRB3, PRNP, CES1, CXCR3, CLN8, TCF7L2, CPD, DAPK2, KHDRBS3, ICAM1, TP53I11, CD101, PLA2G7, KCNC3, DNAH17, GPR137B, CXCL3, DENND2D, METRNL, MSR1, PADI4, HAAO, ASAP2, TMEM92, EDN1, FUT7, TNNI2, OLR1, EGR2, NR1I2, LRP1, KIT, LIPG, GZF1, SIPA1L1, LTA4H, MTCL2, CCDC171, RSAD2, SYCP2, CD14, KDM7A, GSDMB, SPEF2, GMPR, QPRT, TMEM52B, EPX, CHST15, LGALS3, KIF13B, ZNF467, S100A9, UBTD1, RPP25, HSD3B7, CPEB4, NCAM2, ARHGEF10L, FOSL2, CTNNA3, CD63, SRA1, DHRS9, CBFA2T3, CLMN, KCNK5, HBEGF, TRIM38, AVPI1, BTBD19, SEPTIN10
Column: Table1.xlsx-HL60-VD3-gene
Caption: Click here for additional data file

Genes (950): SLC30A4, DUSP4, CKAP4, MMP8, CRAT, DDIT4L, SIN3B, SLC47A1, HPD, SLC7A2, NUDT4, DAPK1, SPRY1, LGALS9C, NIBAN2, VSIG4, PRKACB, CDK15, FRMD3, CXCL16, TRIM35, BNC2, FCGR2B, KYNU, MELTF, FCGR3B, TRPS1, TM6SF1, CD1D, SLC6A8, BEST1, ABCB10, BAIAP2L1, DRAM1, PDGFA, DAGLA, FOSL2, NOG, EGR3, TCF7L2, ANKRD9, ZNF391, ADORA2B, HDAC9, RGS16, LONRF3, SLC44A2, CCR5, IL33R, C3orf52, RASGEF1B, NAB2, WWC2, GDF15, ABCD2, NFKBIZ, UAP1L1, MEGF6, CRTAM, SLC2A3, FNIP2, MARCKS, ADGRB1, IFI30, S100A6, NINJ1, OSM, BMPR2, C3, TYROBP, KLF4, DAB2, MSR1, TREML4, MAP3K15, MRAS, CD74, GPR135, GPR85, ITM2C, CTSD, PLAUR, CCR1, PADI4, SPOCD1, COL27A1, DPF3, TMEM132A, KIF13A, BAHCC1, CD14, OLFM4, KDM7A, NR1I2, STOX2, F13A1, MTUS1, NR4A1, CFP, GAA, CDR2L, MAML2, RIN2, S100A12, TSPAN32, GAS2L3, THEMIS2, SPARC, SLC11A1, CA8, CDKN1A, ID2, ORM2, APOE, CR1, CA2, LRRC27, CPA3, DPP4, BCL2A1, PAPSS2, C5AR2, RALGDS, RILP, GASK1B, CLMN, HLA-DRA, KIAA0513, SDC2, HTRA3, IER3, PHLDA1, AOC1, CCL20, SLC26A6, TOGARAM2, STING1, KIRREL3, SERTAD1, ITGA4, MAFF, ADGRG5, NLRC4, PLPP3, ABCC3, CCL22, ATP2B1, ITGAM, CTTN, TNFRSF14, BMP6, SLC26A11, TNFSF8, SNX21, TLCD4, ADAMTSL4, LILRB3, FLT3, SH3BGRL3, LIMS1, LYZ, BRPF3, SPATA13, DOCK4, SOX13, SLC49A4, TBXAS1, BST1, TMEM158, SOAT1, RETREG1, SPHK1, GNS, BACH2, ADAM23, ADAM19, NCF2, ATOH8, FARP1, APBB1, STMN3, MYO9B, RUBCNL, PTPRS, CPM, PCSK6, CYTH4, MGAT4A, MYO7A, CYP24A1, CD86, WNK2, TTYH3, SHANK1, CLC, PLCXD2, FGF9, OLIG1, CEBPB, LIF, RGCC, EPAS1, LIMS3, ZNRF1, ITPRIPL2, COL16A1, ASAH1, CEACAM4, ZCCHC24, MROH6, S100A10, PRR5L, RORA, GIPR, TDRD6, NFIA, TNFAIP2, NCOA4, CD300C, ZFP36, MAP2K6, PLEKHO2, ZNF467, TMEM273, SH3BP5, CD37, ALOX5, TIMP2, SERPINB9, EGR2, S100A9, MGAT3, UBASH3B, LHFPL2, METRNL, ZFP36L1, SYTL3, RNF122, CARD19, CCDC171, SLC8A1, SIGLEC12, NEFH, ORM1, CHCHD10, GIMAP1, TSKU, DEPDC7, ITGAX, FCN1, ARHGAP18, SLC30A4-AS1, CREM, NPL, TLE3, SQSTM1, SNX33, CLN8, CDH26, LRP12, DHRS9, PRKAG2, SDK2, NRIP1, WHRN, PITX1, THBS1, FIG4, TSPAN18, RND3, FUT7, KIT, PPARG, TLR8, PPFIBP2, APBB3, RHOBTB1, GCNT1, OSCAR, GLCCI1, ZDHHC11B, ABCB4, CD36, ITM2A, LAMC1, C5AR1, CYP19A1, TREM1, IL4R, EPDR1, BTBD19, SH3PXD2B, TNFRSF21, LRP1, PLK3, AUTS2, LTBP3, USP2, KCNK5, CLEC4A, S100A8, IL1A, LACC1, LFNG, HLA-A, RAPH1, STS, PRG2, TET1, CRYL1, LILRA2, MCL1, P2RY13, CLEC7A, PTGS1, SERPINE1, CD274, CD38, GRINA, TKTL1, MLC1, NEU4, CAMP, SEMA3F, CPXM1, FZD4, CHI3L2, ADCY1, SIGLEC9, NT5E, PHETA1, PLXNC1, RHOU, ACSL1, ST14, SEL1L3, NT5DC2, RSAD2, SLCO4C1, TRAF3IP3, SERPINA1, MREG, ACVR1B, HAVCR2, VWF, LILRB1, FGD3, PPP1R16B, MAMLD1, TMC6, EPHB3, ACY3, GNG11, NR4A3, CX3CR1, KCNK13, CRISPLD2, TENT5C, GM2A, CACNB1, PPARGC1B, ZMYND15, KCNC3, RGPD2, LRRC8A, ALS2, ADGRG3, ZFPM1, AEBP1, FLT1, IFRD1, CYP1B1, SV2A, BCL6, IL18R1, JPH1, HSD3B7, CXCL3, CRACDL, RAB42, LAMB3, PLXDC2, FLRT2, MMP19, SIGLEC5, SOD2, ABHD8, ARHGEF10L, SGK1, PLA2G7, SLC45A4, CD52, MTCL2, HK3, MEGF9, CYTIP, CCRL2, TP53TG5, ENO2, SEMA6B, COXFA4L3, VCAN, PI4K2A, FCGRT, PRSS57, FAM117A, WIPI1, TAS2R4, RFPL2, OPLAH, PEX5L, RIN1, RSPO2, RAI14, VPS37B, UBTD1, ELL2, RAB20, NRP2, VNN2, CHRNA6, ITGB8, IQSEC1, ZC3H12C, BCL11A, FAM20C, FN1, CPD, UPB1, PDE1B, AQP9, NAMPT, MYCL, KIAA0040, NKD1, KIF13B, MEX3B, GIMAP5, TNNI2, CCL4L1, ADAM28, GJB6, SLC12A6, AKR1C3, SRA1, IFITM10, ZC4H2, FBXL5, DUSP16, ACOT9, DYSF, PIK3R5, ME1, SH3RF3, DEPTOR, GEM, CNTNAP3, KCTD7, PID1, IGF2R, MME, CEMIP2, UNC5B, MS4A7, ATP6V0D2, IL1B, BHLHE41, CLEC4E, RENBP, GPR84, CCDC149, EGR1, CYP1A1, FTL, MYC, TBC1D10A, CCND1, SNN, ALDH1A2, TFEB, PLAAT3, PDE6A, TCP11L2, LTA4H, GJB2, ABHD2, SLC15A3, COL10A1, COL17A1, IL10, ANKRD22, RHOH, CLEC5A, CD163, UCN2, TP53INP2, DSE, RNF149, HP, SERPINE2, LPGAT1, SPACA6, RAB7B, CCDC9B, BRI3, LPAR1, SULF2, NTNG2, HMOX1, GLIPR2, PNPLA1, PTPRE, RAB8B, ADGRE3, IRAK1BP1, G0S2, ARG1, TENT5A, ACAA2, COLEC12, ADCY4, VWA5A, CCR3, DENND6B, ENTPD7, RHOQ, GJA3, TAS2R3, DGKK, THBD, CXCL8, CYP26B1, TSPAN3, HMGN5, ARHGAP24, AVPI1, DKK2, SPEF2, ADA2, CYP2S1, HSD11B1, CXCL2, NRP1, ABTB3, NID1, APOBEC3A, ST6GALNAC6, IL1R1, ETS1, ADAMTS10, ZCCHC2, SLC25A51, LIPG, SYT11, ZFP92, FLOT1, SASH1, SERINC2, DAPK2, VNN1, CSF1, TERT, SIPA1L2, FCER1G, HPGD, GABARAPL1, DENND2D, LGR4, PFKFB4, F5, RARG, KICS2, LILRB2, YAP1, RAPGEF2, SHISA2, MAPK13, PLXNB1, GMPR, C5orf58, NLRP12, CTSL, CAMK1G, SLCO4A1, QPRT, LIPM, ZC3H12D, ABHD6, DSG2, CCL7, CLEC6A, SIPA1L1, RNASE3, MEIS3, CBFA2T3, PLCB4, PHGDH, SLC43A2, HIF3A, CNKSR3, HIF1A, PTGS2, SVIL, CRIM1, CXCR3, MPZL1, ANXA2, COL24A1, CYP27A1, CYP4F3, RGL3, PTPRJ, TNFRSF12A, IKZF2, PFKFB2, CCL4, FUCA1, SERPINB6, PMP22, CHST15, ZNF793, ITPRIP, CD9, FBP1, CNR1, ATOSB, TBC1D9, TBC1D30, CUEDC1, KCTD17, FMOD, PCDH17, MAFB, PILRA, FPR1, CAPN3, RAB11FIP4, CXCL6, SLC6A12, JUP, RASGRP3, AIG1, PSAP, HNMT, UPP1, PNOC, OGFRL1, HIPK2, SERPINB2, INTU, LPAR4, SYCP2, SRGAP1, ITM2B, DNAJB2, RHEX, SLC67A1, MITF, HDGFL3, NFKBIA, PRNP, OR13A1, ABCA2, CPQ, NREP, KCNN2, SPATC1L, SLC31A1, IGLL1, LTF, SNX9, LILRA6, GATA2, LITAF, NFAM1, BANK1, CLCF1, ZSCAN31, EMP1, PHACTR2, EPB41L1, SEMA3C, LY96, FTH1, RNF152, SDC4, SLAMF7, NCOR2, GLRX, ACVRL1, TESPA1, IFNGR1, TDRD9, IRAK2, LRRC25, PRKCH, ACSM3, JUNB, PVALB, EPX, FXYD6, RET, DNAJB5, CDA, KCNH2, GPR137B, LPAR5, ABI3, ZNF438, ASAP2, PDZD7, TNFSF15, CTNNA3, SLC41A2, HAAO, SGSH, CD101, ZNF697, BAG3, PLEKHG2, GSDMB, UBXN11, CDH24, GPR162, MX2, MFSD6, ZNF281, RUNX2, ACOX2, FMN1, SLC16A6, LRP10, SPP1, CD320, ACVR1, SPNS3, GPNMB, PDGFRL, STARD13, B3GNT7, ICAM1, IHO1, GLIS3, TMEM37, GNA15, HRH4, SLC16A10, MERTK, SLPI, CCL3L3, ABLIM1, CITED4, ID3, LGALS9, PLIN2, GNB5, THBS2, GPR34, C9orf72, SAT1, IDS, GXYLT2, ZBTB38, PHC2, PPP1R3D, WT1, TNC, TMEM92, GZF1, KLF11, CFLAR, DPYD, SHOX2, SCUBE1, SMAD6, IFNLR1, RCN3, LGALS9B, NUDT7, TMEM71, HK1, RUSC2, SEMA4C, CERKL, SLAMF6, MAPK7, SGMS2, GRK5, NDST3, ZBTB42, WSB2, DNASE2, BHLHE40, ALOX5AP, CXCL5, LTB, INPP1, CHST12, SPOCK1, SOCS3, STEAP3, ZNF74, SDC3, ITGA9, HRH1, CASP6, GADD45B, KSR1, TP53I11, C19orf38, ARHGEF12, FCAR, COL7A1, FGR, SLC12A1, PLPP1, MCEMP1, RALGPS1, DUSP1, FMNL2, MZB1, PTPRF, ZFYVE16, JAML, MNMIP1, KCNIP2, GPRIN3, TANC2, BTG2, ZBTB16, OVCH1, CHI3L1, EVA1B, SPON2, NUPR1, CHST7, NDRG2, CCL3, ABCA13, FBXO32, DNAH17, TNFSF10, GK, APBB2, SLC24A4, SIGIRR, BEND6, IRS1, CCL2, TMEM52B, PLCH1, LGALS3, LMTK2, SLCO5A1, SHB, KCTD12, CSRNP1, STX11, PDE4DIP, TUBB4A, FCER2, CTSB, MMP14, TIMP1, RIPOR3, CD63, CLIP4, CPVL, STARD8, FOXF1, SMPDL3A, CLEC4D, MAP1A, TTC39A, NOD2, LMTK1, AP1S2, CADM1, HSH2D, FCGR2C, TRIM38, ADAMDEC1, PLD2, NRCAM, ZNF792, RNF125, QPCT, FAM110B, STARD9, FFAR2, MCAM, NCAM2, XKR8, CAVIN1, IER5L, NCKAP1, SLC37A2, CATSPER1, HPSE, DAW1, ACSM1, SLC7A7, KHDRBS3, OLR1, BTG1, CRYBG3, CPEB4, DEFA4, RPP25, SERPINB1, CYTH1, RBM47, PAPLN, FCGR3A, CIITA, SEMA4B, PRUNE2, LILRB4, KL, NCF1, SLC5A4, FPR2, CES1, TNFRSF11A, PHC1, CCNA1, ITGB2, PRG3, FHL1, MGAM, TSPAN14, S100A11, LRRTM3, CTSZ, SYNGR1, CSTB, KLHL23, SP140, HBEGF, KLHDC8B, SDCBP, EDN1, LCP2, CYBB, NFKBID, STEAP4, ARHGEF17, LILRA5, FAM89A, IL1R2
Column: Table1.xlsx-HL60-VD3-Symbol
Caption: Click here for additional data file

Genes (1653): FOXO1, SLC43A1, CLSTN2, PYROXD2, LRRC32, ST6GAL1, KDM7A, PDCD5, LILRB3, RET, FTH1, P3H3, GCAT, CCND2, GHRL, CHRNB2, MAP7, CCDC88C, BATF2, TAF4B, NKAIN4, HBEGF, CDCP1, IFNGR1, TCF7L1, RGS2, TBX2, NAB2, NRG4, VGF, TENM1, ORM1, ZBTB42, SYNE2, SLC39A14, IER5, LRP10, GPR146, MYO7A, LYZ, CKB, CRYZ, TG, CDC7, CD86, PADI4, ABCA7, GPR162, IHH, RHBDL2, GRIN1, SECTM1, PARM1, NME8, ISOC2, PRKCB, MPO, KHDRBS3, MAFB, EPB41L2, SNAPC2, RORA, FAS, CNR1, FAM20A, SIGMAR1, SLC9A1, F3, EPHB4, NLRP3, TMEM273, RETREG1, PHETA1, CAD, INKA1, NPTX1, ARHGAP44, INTS13, SIRPA, IGLL1, DTD2, UPB1, ANKRD29, NLRC3, TMEM71, PPP1R26, BNC2, OSBPL5, VWF, SLC2A5, VAV2, S1PR2, PRRG4, ZFP36L1, LIPM, NRP1, VSIR, SDC4, CTSZ, IL4R, RHEX, TPPP3, SUSD6, CHI3L2, IL18R1, KAT2A, FZD2, EIF4EBP1, SLC7A5, NFATC1, RAB20, TUFT1, FLVCR2, HTR7, NLRP1, NCALD, CEP295NL, ENG, PDIA5, NMB, ZNF367, HLX, SRD5A3, CMSS1, CPEB4, PTPRJ, C9orf72, NRP2, FPR2, C19orf38, APOA2, IFT38, SLC2A8, CARMIL1, GABARAPL1, NADK2, RNF213, C15orf61, PCK2, MSLN, GIPC1, CHST15, NBEAL2, CCL24, ST14, IRS1, CX3CR1, POLR1E, DNAAF5, SACS, PPP1R3B, ANKRD26, PPP1R13B, SCN4B, HIVEP2, SMYD2, AKR1B1, MARCKS, SPON2, SLAMF8, MARCKSL1, VPS8, ITM2C, MR1, LRRC74A, EPM2A, CCL22, DNMT3A, CDC42SE1, STK40, EBF3, SLC8B1, MTUS2, ITGA9, BANK1, ACSM1, QPRT, ITGAV, TYMP, MCM6, CEMIP2, NPL, SDSL, INPP1, KIF1B, SH3BP1, FFAR3, FRMD4B, ANKRD35, SASH3, AMER1, NAV3, CCL7, KCNN4, FGR, PSAP, ABCA13, SUCNR1, DYNLT4, IL24, LRP8, SELENOI, HNMT, METAP1D, ARPIN, SLC44A1, CD36, DEF8, P2RY13, PODXL2, RNF144B, KLHDC8B, PRLR, IRF1, CPEB2, PXDC1, CSTB, GBP4, STK33, GIPR, LGALS9C, PKN1, IER3, TLDC2, GPRIN3, MS4A6A, LAMP5, WDR17, DPYD, SLCO4C1, TAPBPL, BZW2, SH3RF3, UNC119, FUT7, PEMT, ITGB7, ICAM5, HES1, TOGARAM2, GCSH, LILRA1, FKBP5, ZDHHC11B, PPA1, LTF, PPFIA4, AK4, IRF8, HCK, RPGRIP1L, CCDC34, H4C4, HSPA1L, TTC9, PTGES, APOBR, FCRL6, TMEM184B, OXCT1, TRPM4, C5orf58, SORD, NOXA1, SEMA4C, STAR, PLD6, TONSL, TLE3, NFE2, SLC27A2, EPAS1, RGMA, TMEM120A, SERINC5, CAMK1G, TMEM161A, LRRC25, ALS2CL, DHRS4L2, LAMB3, SLA, ADGRA2, MTMR4, SIGLEC6, SRCIN1, PLPPR3, GCSAM, GNPNAT1, SRM, PLXND1, DOCK4, LIMS1, SLC1A4, FLOT1, HILPDA, P2RY11, ADGRE3, CDT1, ASS1, SCG2, CARD10, GPN3, KCNA3, CCR3, CCDC69, EPN2, SEMA3G, CLEC7A, FCAR, PCCB, RIT1, NCF1, CTSD, PNOC, DUSP5, ANKRD18A, P2RX7, ABCB10, TNNT3, MERTK, ZBTB16, NCF2, BAZ2B, HK3, CHST10, ERGIC1, FMN1, NINJ2, DNAJB2, ADISSP, TP53I11, TSPAN2, GLRX, DEFB1, PTP4A3, TEDC2, ARHGAP31, GK, PALLD, JAML, ERMN, ABCB1, S100A8, TMTC1, KIF3C, ST18, PITPNM3, GRTP1, ABHD17C, ITPKB, TULP3, SPINT1, ANKRD13B, THBD, WWC3, SLC6A12, KLF10, DDN, CNTNAP3, CCNE1, NME4, LDHB, NAGK, TSPAN14, S100A9, PRMT5, GALNT12, STXBP1, MAP3K11, TLR1, ACY3, OXCT2, ELF3, S1PR3, SELL, CD300A, MEF2D, TFRC, PAPSS2, CD14, IQSEC1, OR52K2, LRG1, KCNH4, XAF1, JPH1, ADORA2B, SOX13, CDCA7, L2HGDH, CEACAM8, DRC10, RIN1, SMIM30, MS4A3, C5AR1, SKIL, TMEM132A, TAMALIN, HERC5, HLA-F, EPB41L1, NR2F2, CHPT1, ACKR2, NOG, IRF5, MX2, IFRD2, NDRG2, DOK7, SPATA13, INKA2, ITGB2, SLC38A5, HMOX1, BCAT1, FOS, PDLIM1, NUDT14, SIRPD, TRIM46, SLC22A16, CALR, SNN, GSTO1, ADAMTSL4, SERPINB9, SLC9B2, PPARG, BTG2, SCUBE1, LTB4R, CDK6, HSD3B7, ANXA2, CD300LB, ATP8B3, LTB4R2, CCRL2, NECTIN2, FBP1, ARRB2, METTL26, SPINDOC, SLC8A1, PLD2, MT1G, NUAK2, PLEKHO2, HGF, ETHE1, PTPRF, ARHGEF16, SIGLEC16, SERPINB10, COL17A1, ADM, PPARD, LGALS3BP, BAG3, DST, MCM10, G0S2, SMOX, PHLDA1, IPO5, C1QBP, TBL2, MPZL1, MGAM, CLMB, DUT, COL1A1, TUBE1, ATOH8, C4orf36, MFAP4, NMNAT3, CAVIN1, MYOM1, MCM5, ARHGEF17, ZNF827, STXBP5, UPP1, KIFC3, EML4, ARHGAP23, EBPL, TCTN2, DYSF, HPCAL1, SLC9A3, MZB1, LHX2, PLAC8, SDS, CALHM2, RGPD2, CHCHD10, NUCB2, LDLRAP1, NLRP12, ABHD8, NEDD9, IGF2R, SEL1L3, SIGLEC7, MATK, SLC2A3, ATP1A3, GRIP2, TREM1, PDIA6, PVALB, SLC31A2, PARP1, FAM161A, ZBTB46, CYTIP, IFIT3, FCGR3B, PEBP1, GLI1, AFF3, WDR31, NRARP, ABTB3, CDC45, IFI6, THEMIS2, FYTTD1, LMTK3, GLB1L2, CSF3R, SH3BP2, ADK, BEAN1, TGFBI, SP140, DPCD, GAS2L3, ARAP2, VSIG4, MT2A, KLLN, PUS7, CPD, LTBP3, LILRB4, RPL39L, PDCD1, GLIS3, GPR63, UNG, TNS1, TLE1, VEGFB, IFT122, OSTM1, WWC2, NFKBID, CTSG, HRH4, FMNL3, FUZ, HSPD1, CCNA1, PRKCE, SRGAP1, TRAPPC14, CYSTM1, ITM2A, SV2B, GAA, PRKAR1B, TFEB, EGR3, PIEZO1, ODC1, BCKDHB, ADCY4, STARD10, CAMKK1, TTC7A, COQ3, SERPINB1, SMPDL3A, IFT56, NEFH, ALDH18A1, PPP1R14C, EPDR1, PLCH1, CXCL8, CEACAM3, STPG1, TRIM16, E2F1, NINJ1, BMPR2, PDE1B, DDR1, ZCCHC24, NMUR1, LTBP2, INPP4B, MLXIPL, SIN3B, NTHL1, WT1, MTARC1, CCR7, CCDC88B, NOLC1, TMC6, MSH2, C16orf54, MYC, LPAR1, IL10, ZDHHC11, FBF1, MAML2, SPEF2, HIVEP3, PNPLA3, RIOX2, CCDC186, HOXA1, TNFRSF10C, SYCP3, CD320, RIPK3, CASS4, ZSCAN23, KCTD12, CARD14, DHRS3, PLXNC1, ABCC6, QDPR, RUBCN, XYLB, MARCHF2, SYNE1, TCOF1, PRTN3, RAPGEF2, CAPN3, TNFSF9, THOP1, RGS18, MTSS2, CD63, SERPIND1, TDRD6, ITGAM, DOCK10, GPNMB, GAL, GDI1, SRPX, STAT4, PHGDH, PGLYRP1, PRDX4, HDAC9, CD58, SLC16A3, PTMS, ANGPTL4, ARMH1, EFNB2, DYNC2LI1, CES3, GAS7, GUCY1A2, DKK2, BACH2, PIM1, RHBDD2, PGPEP1, CCDC9B, PPM1M, LRP1, F13A1, PLK2, COL4A2, AKR1C3, TRIM6, MIPEP, CCL4L2, MEGF6, REXO2, FKBP7, ZDHHC9, DPYSL3, RUNX3, CDKN1A, CFLAR, LAX1, GNG2, RASAL1, ZBTB47, PYCR3, DOCK5, ATXN1, RGS16, RASGRF1, LANCL1, CLPB, DHRS9, TREML4, BIN1, EMID1, CXCL16, TTLL4, CDCA7L, EEF1AKMT1, DNAJC12, ALOX5, PRDM1, OTUB2, FRMD6, SH3RF1, ACP5, TNFAIP2, C22orf15, KIAA0513, PRSS51, SNX21, RGS1, BEND6, MAGEF1, RGS12, PLIN5, GAB1, HIC1, BDH2, NUDT12, LOXL3, OVCH1, LGALS3, ZNRF1, ASNS, IMPDH2, SHMT2, LRP3, TLCD2, HTRA4, TRIP6, LARS1, DEPTOR, TNFSF14, ANKLE1, MS4A7, ADAMTS10, TMEM231, FGFRL1, SHTN1, TRIB1, SEMA4A, PHLDB1, ITPK1, WDR35, CST7, CIITA, MYLIP, USP13, MAP3K20, TFAP2A, GPAT3, CYTH1, BCL2, CCR5, APOE, RBM47, ILDR2, CSF1, CCR1, PADI2, IARS1, PDK4, GXYLT2, PRSS57, CSF1R, SORT1, SHQ1, PLD4, ARHGEF10L, P2RY14, SIRPB1, DPEP2, SLC16A14, CACNA2D4, IGSF6, MT1E, FBXL5, GNS, GSTM2, CD53, MYRIP, IKZF2, NT5DC3, CDK20, CFAP73, SOD1, TRAP1, TRIP13, ELANE, SLC44A3, SNTB2, DNAH11, CLIP4, MCEMP1, EVA1B, SLC35F1, NT5DC2, SRPRB, MAFF, PLEKHA1, AFF2, SIPA1L2, ARHGAP26, CHEK1, MRPL3, SAT1, SMAD7, OPLAH, DLX1, FEZ1, MGST1, FPR1, PHC2, TSPAN18, BAHCC1, SNAI3, HSD11B2, ITGA6, ADAP2, IL2RA, MAP3K21, CPQ, IL33R, MYD88, CTH, SLC41A1, SPATC1L, ALDH5A1, CBFA2T3, GNAI1, SPTBN1, SDHAF3, LRRK2, CYP4F3, CYP26A1, SDCBP, PHB1, AEBP1, TIMP1, IRAK1BP1, CASTOR2, CR2, DAPK2, SRRM3, PLD3, FCER1G, ADGRE1, SHANK3, MRNIP, SMPD1, IFT70A, MMP25, AVPI1, FBN1, GINS2, HDGFL3, TRAF3IP3, DBN1, FKBP4, CFAP92, BCL11A, DZIP1L, SQSTM1, TENT5C, A4GALT, APOL1, ZHX3, LILRB2, CD300C, APLP2, AFMID, PIK3R5, SLC25A1, ZFPM1, GGCT, GNA15, HLA-DRA, ICAM2, ADCY6, SLC4A3, LRP5, SLCO4A1, IFI30, GFOD1, SLAIN1, ITPR2, EFCAB7, ATAD3A, PLEKHF1, B4GALT2, ATP6V0D1, KLF3, SPDYE18, ABHD6, CCL4, PLK3, LOXHD1, TRIM36, PPP2R5B, TRPV6, MCAM, ADGRE2, TSPAN32, CCL3L3, EEIG1, GPR153, TPD52, MYBPH, PPDPF, VAT1L, RNASE2, BMP2, SIGLEC15, DNAH17, ITGA1, PSPH, STK38L, OLFM4, LYN, IRAK2, FOXC1, BEST1, NUDT7, ARAP3, TBC1D4, ATOSB, RPP40, NCAM2, VASP, ALDH1L2, ALDH1A2, POLR3B, CGREF1, SLCO3A1, NME1, MEGF9, ABI3, ARHGAP18, KMO, CPS1, LENG9, PSEN2, PAICS, FAM181A, TLR8, SLC1A3, TNFRSF21, KCNC3, DGKQ, RAB31, TEX9, TMEM144, TIMP2, TMIE, CD1D, ARHGEF12, IL12RB1, PDGFC, CALHM1, POLD2, FAM216A, RNASEK, TNNI2, GRM8, C11orf21, AHCY, MBNL2, CFAP263, XRCC2, WASF1, C1orf56, ASPH, DYRK3, SIPA1, FZD9, KIF1C, MIS18A, WDFY3, ACSL1, IFT57, LIF, PPAT, CREG1, SLC39A10, PPFIBP2, RXFP1, DDIT4L, PIK3R6, CLIP2, PTPRS, LRFN4, DTNA, FAM110B, SPACA6, BCL3, GDF15, GPR183, DSCC1, PLCL2, PMAIP1, AGO1, CPA3, LCP2, CLSTN3, B3GALT4, ARSG, XPOT, MFHAS1, RNASEH2A, VSIG10L, ITGB8, CYP27A1, APBB1, OLFML1, ANO7, SLC12A6, TEX15, NFIA, ADAM15, SLC2A1, ICAM3, TMEM52B, ITGA4, PRG2, SSRP1, ASRGL1, MLLT11, ARK2C, DCSTAMP, GPR35, CD38, CTSH, BEX1, CHAC2, WSB2, PSD, CCDC149, ANKRD6, NAT14, TSPOAP1, SEC14L1, CADM1, BBS5, TMEM63A, SDK2, CLBA1, RNF122, PILRA, DENND2D, POR, PPP1R18, BCAT2, INAFM2, SLC28A3, MACROD1, HDC, PTGFRN, SHANK1, PLCG1, BAIAP2, TINAGL1, CD276, MOB3C, TMEM17, PRAM1, TMEM158, BPI, TCN2, CPNE7, SIGLEC12, BTBD19, PROB1, DACT3, MVP, PHACTR3, SPHK1, RRAD, LDHA, MCTP2, C3, UNC5A, ZNF502, SLC16A1, ARHGAP12, PRKCH, S1PR4, CCL20, DHX58, CERKL, FANCE, RBFA, SOCS3, ADAM23, TLN2, TERT, MS4A4E, OAS3, RHOH, IRX3, CR1, DUSP6, KCNN2, P2RY2, PRMT1, IFNAR2, TMEM67, NEIL2, ERCC2, TRABD2A, SLC25A27, MYH15, TOM1, OAF, GSN, MORN2, ENKD1, SLC43A2, GRINA, CYP1B1, ORM2, AZU1, ACOT7, DOK2, MUC19, SLC17A9, KIT, CHST7, FLT3, PLEKHO1, GPR141, MNMIP1, KCNE3, KCNH2, GAPT, FFAR2, STT3A, SFXN2, CLN8, LTA4H, IQSEC3, RIMBP3, FNIP2, ALOX5AP, MECOM, PEAK3, LRRIQ3, GUCY2F, CD24, PYCR1, SNX18, CHRNA2, NDUFAF2, ANGEL1, MCCC2, TSEN34, CHST12, CRISPLD2, CENPH, SLCO5A1, LRRC34, GPR135, TET1, ARAP1, LYRM7, CTSA, DAGLA, TRIM73, STEAP4, MS4A4A, LILRA5, SGMS2, LILRA6, TIFAB, CFAP97, MPP1, WDR18, KRT80, TRAF4, H1-0, KCNC4, LIPA, MMP14, GREP1, ABAT, C1R, TNFRSF8, MAST3, SEMA7A, CXCR5, CCL3, CD40, IRAG1, AKAP12, RASGRP4, LACC1, CCL2, ASIC1, NCOA3, PLAAT4, SYNGR1, FAM117B, GPT2, ATP10A, CDC6, MROH6, RUVBL1, B3GNT7, PLPP1, HIPK2, OLR1, DNPH1, FCHO2, CITED4, FARSA, VWA5A, SAMHD1, CHML, ZC4H2, H6PD, SPP1, S100A11, PFKFB2, BCL2A1, ZC3H12D, PWWP2B, ANKRD27, MCM3, TNS3, IL31RA, RBP5, NREP, CTXND1, SCML4, EPX, IMMP2L, ETV4, RTN2, ANTXR2, MMAB, MTHFD1, BAIAP2L1, ASAH1, ADD2, ZBTB38, SGSH, ALS2, ADAM28, SLC11A1, MPP3, JAG2, CSF2RB, SULF2, NOPCHAP1, WNT10B, CFAP58, SIGLEC14, DGKE, MILR1, MMP8, ATP6V1C2, CTNNA1, SLFN5, MELTF, PTGS1, KCNQ5, TFDP2, SLC44A2, ID2, TMEM92, LRRC14B, MYO9B, HIP1R, PARVB, ASXL3, UBTD1, HADH, PAK1, CFP, RAB6B, SOX12, SLC6A8, LPAR4, ZNF697, KLHL5, SNX20, GPR82, KLHL22, DAAM2, CLDN7, PMP22, KLHL25, HK1, RAC3, PBX3, SAMD13, ARG1, SLC41A2, EBNA1BP2, LGALS1, FBL, SERPINB2, PHOSPHO1, NATD1, NUDT8, IGSF8, SHOX2, IDS, USP2, CAPN2, RHBDL3, DUSP1, PFAS, ITM2B, IL1R1, ARHGAP9, PHC1, HAGHL, CEACAM4, CA11, PLIN2, TYROBP, ITGAX, CLEC4A, PIK3CG, PLA2G7, DGKK, MAN1A1, BST1, CCDC169, KIF13A, KCNMB1, HPD, CAMTA2, CSRNP1, FHOD1, USP27X, KCNJ11, FGFR1, EIF1B, RENBP, HLTF, HELZ2, LRP11, HOXA2, RBP7, PEG3, ACP3, DEPDC7, TMOD2, SLC12A4, S100A12, TARBP1, ZNF469, MLC1, IER5L, ARL15, COQ8A, ARHGEF3, PPP1R16B, DTX4, DSG2, CMBL, EHD1, CYBB, PHACTR2, PRKAR2B, PRICKLE1, LITAF, FAM89B, BIRC7, VOPP1, DUSP3, CNKSR3, THEM4, ICAM1, ECE1, TM6SF1, ITPRIPL2, CABLES1, RIDA, CPXM1, GPR68, LANCL3, TYRO3, MAP1A, RAB8B, ARID5B, MPEG1, RASGRP3, SLC7A2, ALG14, VASH1, IFITM10, SPSB1, ABHD2, QPCT, AMOTL1, LGR4, PKD2L1, TTYH3, RCN3, PLEKHA7, SLC5A3, ABCC4, GALNT14, SERTAD1, SLAMF7, WDR90, LRRN3, RAB11FIP4, LAPTM4B, KLHL13, BOLA3, SIGLEC9, ARSA, RETN, DHRS11, NPDC1, CMTM1, PLCB2, LPO, MAP4K1, NLRC4, GPR85, HES6, DSE, ANGPTL6, SHOC1, PPFIBP1, ANXA3, INTU, CCDC197, N4BP2L1, THBS4, SHFL, ADGRA3, SLC29A2, PDCD2L, ST6GALNAC6, EXOSC5, CCDC86, CBX7, SLC26A11, CEACAM21, STOX2, PRRT4, CNR2, FGD4, RTN4RL1, PLXDC2, GPR137B, TFE3, CKLF-CMTM1, ZNF391, CORO2A, FCGRT, BRI3, CEACAM1, FAM131A, CKLF, IKZF3, B4GALT1, CEBPB, B4GALNT3, DERL3, LRRC45, ZNF467, COCH, ARL4C, MYO1B, MYB, CDH23, ANKRD22, LRRC8C, ZFHX2, CA8, FHDC1, SEMA6B, ADGRG3, PROS1, HP, SLC15A3, MGAT3, MSRB3, SGK1, LRPPRC, APOBEC3B, INSR, PDLIM5, CD9, IFT81, AMDHD2, UPK3A, LSP1, LHFPL2, RNASE3, CACNA1D, IRX5, HSPA4L, PSAT1, DNAJC22, INPP5A, RASAL3, SEMA4B, FASN, NPM1, FBXW9, RANBP17, GBE1, SDC3, RUVBL2, FUCA1, SMAD6, TBX21, OLIG1, FAM20C, BACH1, HNRNPLL, ACRV1, BMP8B, RNF207, CTSO, PLXNA3, SIGLEC11, IQSEC2, FCMR, ADD3, NT5M, SMG6, NUBPL, CCDC146, TMEM97, RBM38, GATA2, EGR2, ADAMDEC1, NPC2, SERPINE1, ATP6V0A1, PCGF2, ATP7A, TBC1D24, TGM2, CHI3L1, INHBA, RMI2, SYT2, SLC25A15, LARP1B, MCM4, PLCB4, GJA3, EXD3, IQCK, SLC37A2, ANXA1, DTX1, MSRB1, LAMA5, CTIF, NPM3, IL1A, THBS1, PXN, PDE2A, GRN, SIGLEC10, GPD1L, CHRNA6, COLEC12, SPATC1, CNOT12, AQP9, LZTFL1, PARP14, GPR37L1, RFTN1, HPDL, CSGALNACT1, GPR34, FCRL1, EGR1, PARP12, PLTP, TSEN2, GTF2IRD2, SAP30, SLC2A4RG, F5, C1RL, COL24A1, MCM2, TBXAS1, CD101, PM20D2, TRPS1, FOLR3, PPM1K, LAMP3, KIF17, ARHGAP24, DAPK1, ACSM3, CHAC1, TNFRSF9, PGD, TNIK, COLQ, FAHD2B, IL1B, PBX1, TTLL12, HLA-A, SNX33, GALM, SPNS3, TTC23, SUN1, CLEC17A, CTSL, IKBIP, ASB2, ENO2, STK39, ZNF30, BDH1, ZMYND15, UAP1L1, NLE1
Column: Table1.xlsx-HL60-ATRA-gene
Caption: Click here for additional data file

Paper: PMC9932920 (part 1 of 2)
